Paper: PMC9596204
Source: Rummagene, which extracts columns of genes from supplementary tables. Genes are given as human symbols even where the study used another organism, and not in the table's order.

Column: aging-14-204262-s002.xlsx-LUAD_INTU-Supplementary_Table_1_The_top_100_genes_with_similar_expression_patterns_as_INTU_from_LUAD_and_UCEC_tumor_samples
Caption: 100 genes with similar expression patterns as INTU from LUAD and UCEC tumor samples (**Supplementary Table 1**)
Genes (71): ACAD11 AGBL2 ANAPC4 ANKMY1 ANKZF1 ARMC2 ASB14 BBS5 C20orf96 C21orf58 CCDC146 CCDC180 CCDC191 CCDC40 CCDC66 CEP126 CEP162 CEP290 CEP83 CFAP44 CFAP69 CFAP70 CFAP91 CLHC1 CNTRL CROCC CSAD DMTF1 DNAH1 DZANK1 DZIP3 EFHC1 FBXL2 GOLGA8B GPR135 IFT88 KATNIP KIF27 LRGUK MATCAP1 MKS1 MYCBPAP NISCH NKTR NOXRED1 NPHP3 NPHP4 NPIPA1 ODAD1 ODF2L PAXBP1 PNISR QRICH1 RABL2A RABL2B RBM5 RBM6 SLC25A14 SPEF2 STK11IP STK36 SUPT7L TBC1D32 TTC21A TTLL3 UBXN11 WDR19 WDR27 WDR90 WHRN ZNF621

Column: aging-14-204262-s002.xlsx-UCEC_INTU-Gene_Symbol
Caption: 100 genes with similar expression patterns as INTU from LUAD and UCEC tumor samples (**Supplementary Table 1**)
Genes (88): AGBL2 AK9 ANKMY1 ARMC2 BBOF1 BBS5 C22orf15 C22orf23 CAPS2 CC2D2A CCDC191 CCDC30 CCDC33 CCDC40 CDHR3 CDK20 CEP126 CEP83 CFAP157 CFAP210 CFAP221 CFAP263 CFAP43 CFAP57 CFAP61 CFAP65 CFAP69 CFAP70 CFAP91 CFAP99 CROCC2 DCDC1 DLEC1 DNAAF4 DNAH10 DNAH7 DNAI1 DNAI4 DUSP19 DYNC2H1 DZIP3 EFCAB6 EFHC1 FAM227A FAM47E FANK1 FBXO36 GAS2L2 GLB1L HYDIN IFT140 IFT88 LCA5L LIAT1 LRGUK LRRC43 LRRC74B MAP3K19 MDH1B NEK5 NME5 NME9 NOXRED1 NPHP1 ODAD1 ODAD4 PACRG PIH1D2 RAB36 RABL2B RFX3 RSPH14 SPAG8 SPEF2 STK33 STPG1 TEX9 TMEM231 TMEM232 TOGARAM2 TSNAXIP1 TTC23L TTLL9 VWA3A WDR19 WDR93 ZBBX ZNF19
